Paper: PMC3081784
Source: Rummagene, which extracts columns of genes from supplementary tables. Genes are given as human symbols even where the study used another organism, and not in the table's order.

Column: v1.xml-Table_2-Location_Nearest_Gene
Genes (8): BMP2 BMP4 CDH1 EIF3H MYC RHPN2 SMAD7 TPD52L3
